Paper: PMC6185762
Gene lists read by software from the paper's tables and supplementary files (Rummagene). Names were converted to human gene symbols, whatever the organism studied; row order is not kept.

Column: v1.xml-Table_2-ClosestGene
Genes (15): CSMD1 GHR GPATCH8 IPMK JAK2 NBEA NFIC PACRG PFDN1 RFTN1 RGMA SLC28A3 SLC39A11 SLITRK6 SPATA31C2
